Gene lists read by software from the paper's tables and supplementary files (Rummagene). Names were converted to human gene symbols, whatever the organism studied; row order is not kept.

Genes (6): SREBF1 SREBF2 GAPDH IL18 FASN NLRP3
Column: 13020_2022_573_MOESM1_ESM.docx-1-Gene
Caption: a week of adaption, male C57BL/6J mice (7-week-old) were fed a control diet (CON, D**1**)  Additional file 1: Fig. S1. The ratio of liver to body weight across different groups; Fig. S2. The food intake of different groups during the feeding period; Table S1. Diet compositions of the CON, HFD and HFD+RYR groups; Table S2. Primer sequences of the genes used for quantitative real-time polymerase chain reaction; Table S3. Primary and secondary antibodies used in immunoblot analysis

Paper: PMC8788078
